Paper: PMC3777969
Source: Rummagene, which extracts columns of genes from supplementary tables. Genes are given as human symbols even where the study used another organism, and not in the table's order.

Column: pone.0076282.s004.xls-Sheet1-Unnamed_1
Caption: II kit (Takara, Kyoto, Japan). The primers used for qRT-PCRs analysis are listed in **Table S3**  Primers used for the qRT-PCR analyses.(XLS)  Click here for additional data file
Genes (10): CNPY2, EYA2, ANXA8, CA11, SERPINB1, MDK, KCNJ8, C3, RNF10, RARRES1

Column: pone.0076282.s003.xls-Sheet1-Unnamed_6
Caption: genes that were expressed at least two-fold differently between the two types of DPC (**Table S2**)  Differentially expressed genes between PHF-DPCs and SHF-DPCs.(XLS)  Click here for additional data file
Genes (522): DCLK1, GPR63, BLCAP, TPPP3, HHAT, TAB3, ALX3, OAF, OTUD1, CHID1, PRC1, GDF11, STX3, PCDH7, SYNPR, GAS6, TFPI2, MLLT11, MAPK8IP2, PTPRG, LIPC, IER2, EGR2, CBR4, IRX4, SIAH1, CDK3, CNNM1, FANCC, PEPD, PMP22, ST7L, NUSAP1, SPEG, ACTN2, NTRK2, SPSB1, FADS2, CLIC2, RBKS, GPR35, CHAC2, INIP, PRKX, WLS, DBP, WNT5A, ACKR3, LHX8, HILPDA, GNPNAT1, MSRA, MLF1, MYL6B, MORN2, RFC3, PLPPR2, ZNF146, TIFA, ELF1, HEXB, SRGN, GNA12, SLC25A14, HLX, WDR73, CCM2, ID3, LNX1, RUNX2, TYRO3, NAIF1, SPAG1, SLC25A26, GREM1, SLPI, YIPF2, VWC2L, CASQ2, FXYD1, MND1, GRB14, TREM1, TYW1, REC8, ROR2, ADA, APOA1, HDHD2, FRS2, MPI, MSX1, SDK1, PTPRM, ID1, HMGN1, PCSK6, AJAP1, ORC6, TPM3, PEA15, LYAR, CCL27, POMC, AIF1L, MKX, TGFB3, NT5M, CEP19, RBMS3, CSF1, PTN, VEGFD, KIF17, TTC9, KRT7, DDX46, GDPD5, POLR2D, RBMS2, KIAA1217, PGPEP1, LPAR5, RIMS3, AIG1, TNIK, FGF11, PALM2AKAP2, THBS2, EIF3F, MICOS13, ADGRL2, PPIA, RBM27, PPP1R3A, PARM1, RNF11, P2RY2, SSU72, RUNX1, PCBP3, DPH1, TLL2, GPSM3, AKAP6, LEF1, EPOR, MAFB, JUNB, PRPS1, HNRNPD, FN1, KLF9, SETD6, MIIP, HCK, CHKA, HIF1A, LYRM7, APBB3, RTN2, MYADM, KIF22, FABP5, ZNF12, UNC5C, EGR1, BLOC1S4, TPCN1, PRPS2, SERPINF1, MOCS1, JAG1, ACAT1, WEE1, PCGF3, ECI1, GBP1, SRPX2, FZD10, GAA, TPMT, GMDS, ARSL, MCM10, IL17D, UNKL, IGFBP2, GSDMD, CISD1, THOC2, VAT1L, SDC1, SSBP4, TSSK2, BST2, RP2, EYA2, NR4A1, SERF1A, EAPP, CENPO, MECOM, SRXN1, PCP2, DPYD, LHFPL6, CTU1, PGBD2, CEP89, LRRN1, FBXL6, VWCE, SULT1C4, OBSL1, WWP1, RYBP, POLR3K, COX16, RAB3D, HACD1, DCTD, POSTN, TRABD, CD247, BTAF1, MTMR9, CDK2, MYLK, TEF, PLK2, GCH1, VAX2, FUS, SPC25, FBXO15, ALDOC, SMYD4, DLX3, PSD3, LSAMP, HAP1, PCSK5, GLIS1, KCNK1, CLIC5, SFXN4, SVIL, STC1, NHSL1, RENBP, TERT, TLX2, FGL2, GAR1, CADM4, INHBB, DDA1, S100B, AKNA, ZFP57, VASH1, APH1A, UBL5, CXCL6, GPER1, MSRB2, SMS, CCN2, STAP2, CDK20, WFDC3, TTC7A, NFKBIZ, ELOF1, VOPP1, LXN, PTMA, CBX5, MYH11, MMP15, NEGR1, GNA14, PURB, MX1, REM1, IRX1, KSR1, ID2, TIMM9, BTG2, QPCT, LYNX1, KLF5, PPIC, SFRP5, FOS, DOK4, RBMX2, APOOL, THBS3, SIRT3, SRPX, LTBP2, TOMT, TMTC1, GNAQ, NQO2, NUBPL, RND2, DYSF, MBP, NOP10, CRIPT, CCND2, JCHAIN, PBLD, IGFBP3, FKRP, RIN2, SLC26A3, SLC30A7, PLIN3, PLTP, ERG, SULT1B1, TRPC3, TSTD1, TOX, ARMC8, TBX3, NUAK1, SLC31A2, IDUA, GDF15, PTGR3, CSDC2, CASP7, APOM, CENPT, BNC2, FOXO3, KANK4, SCO1, METRN, DUS1L, IFT80, SGPP1, KDM6B, ENPP1, CCN5, IFIH1, CLMP, NUP58, SMYD2, RUSC2, SFR1, NRN1, SCN1B, GLIPR2, LPXN, GALK1, SHC3, FEN1, MDFI, PDE4A, NEIL3, LITAF, BANF1, FOXD1, WNT5B, AGTR1, LY6D, ENPP2, FOXS1, LAMB3, PRRT1, ELN, HTRA3, CCL25, CNGA3, HES1, GP2, FOSB, SHC2, HYPK, KMT5A, CDC7, NINJ1, TEX9, CADM3, CCL17, FBXO2, NEIL2, DPYS, NCAM1, STX16, PPTC7, MYLIP, TOP2A, C19orf33, RGL1, AS3MT, PURA, HEBP2, SKA3, ZFHX4, ATF3, PCLAF, CASQ1, CDO1, TRIB3, SGCG, TMOD4, DUOX1, S1PR5, ABCD2, RFTN1, PGAM1, SFRP4, KIF2C, ANKH, TNS3, PKDCC, TPPP2, HMGB1, RGN, ARNT2, STN1, EPM2A, UQCR11, TAF6L, ECM1, SERPINB2, WWC1, PDE4C, TRIP10, BAZ1B, AQP1, GSTA2, EZH2, CENPS, FAM20C, ANXA8, GGT7, MCM5, FOXP1, AP1S2, FOXF1, PAQR7, SOCS5, TSPAN2, ASB1, TMCC3, URM1, FNDC1, KCNH7, EDN2, CPEB4, TNFAIP6, TRIB1, CPNE4, PDGFC, CPQ, ADAM12, PODN, DPM3, GPD2, SVIP, HMGB2, ARL15, TXNIP, EGR3, PAK4, DDR1, ZNF3, ZMAT3, SUSD5, COXFA4L3, PIP, PRR16, TNNC2, ADCY2, CENPW, ISG15, TRAF3, CDCA2, HSPB6, SULF2, TTC32, AMPD3, INHBA, HVCN1, FBXL8, CYREN, NRP1, LTBP1, GLDN, SULF1, PAX8, FBLN1, MZT1, SPTLC2, POP7, C5orf15, IRX3, TNNI1, CCDC3, JPH2, KRT81, UCHL1, PIM3, RFK, NT5C, PID1, TPPP, TEKT2, NPDC1, SERP1, HEXD, NUDT7, ANO1
